Source: Rummagene, which extracts columns of genes from supplementary tables. Genes are given as human symbols even where the study used another organism, and not in the table's order.

Genes (628): ABCB1, ABCC6, ABI3, ABI3BP, ACER2, ACKR1, ACLY, ADCK5, AGO2, AHR, AKR1B1, AKT1, AKT3, AKTIP, ALDH2, ALKBH3, ALOX15B, ANAPC1, ANXA5, APEX1, ARF1, ARID1A, ARID3A, ARID4B, ARPC1B, ARRB1, ASAH1, ASF1A, ASPH, ASXL2, ATF3, ATF6, ATF7IP, ATG10, ATG12, ATG16L1, ATG4D, ATG5, ATG7, ATM, ATP6V0A2, ATRAID, ATXN10, AURKA, AURKB, AXL, BAG3, BAP1, BAZ1A, BCL2, BCL2L1, BCL2L2, BCL3, BCL6, BECN1, BHLHE40, BIN1, BIRC5, BLK, BLVRA, BMP4, BMPR2, BMS1, BNIP3L, BRAF, BRCA1, BRD7, BRIP1, BTG1, BTG2, BTG3, CAPNS1, CARF, CARM1, CASP2, CAV1, CAVIN1, CBS, CBX5, CBX7, CBX8, CCL2, CCN2, CCNA2, CCNB1, CCND1, CCND3, CD28, CD34, CD82, CDC25A, CDC45, CDC7, CDCA2, CDCA4, CDH1, CDK18, CDK2, CDK2AP1, CDK4, CDK5R1, CDK6, CDKN1A, CDKN1B, CDKN1C, CDKN2A, CDKN2AIP, CDKN2B, CEBPB, CEBPG, CHAF1B, CHD5, CHEK1, CHEK2, CHUK, CIP2A, CKAP2, CKB, CLPP, CLU, CNOT6, CNOT6L, CPT1C, CREG1, CRISPLD2, CSNK1A1, CSNK2A1, CTH, CTNNAL1, CTNNB1, CTSB, CTSD, CUX1, CXCL1, CXCR2, CYB5R3, DDAH2, DDB2, DDIT4, DEK, DEPTOR, DGCR8, DHCR24, DICER1, DIDO1, DMTF1, DNMT1, DNMT3A, DNMT3B, DOT1L, DPP4, DPY30, DTL, DUSP1, DUSP16, DUSP3, DUSP6, DYRK1A, E2F3, EEF1E1, EGLN1, EGR2, EHMT2, EID3, EIF2AK2, EIF2AK3, EIF4E, EIF4G2, ELOA, ENDOG, ENG, ENO1, ENTPD7, EP300, EPAS1, EPOR, ERBB2, ERCC1, ERRFI1, ESR1, ETS1, ETS2, ETV6, EZH2, FANCD2, FASN, FASTK, FBXO22, FBXO31, FBXO4, FBXO5, FDPS, FGFR1, FGFR2, FIS1, FLT1, FNTB, FOS, FOXO1, FOXQ1, FSCN1, FXN, GADD45G, GAPDH, GDF15, GEMIN2, GGCT, GLI1, GMNN, GMPS, GNG11, GNMT, GRK4, GRK6, GRN, GRSF1, GSK3B, HAS1, HAUS4, HBP1, HDAC1, HDAC3, HDAC4, HDAC7, HELLS, HIF1A, HIPK2, HIVEP1, HJURP, HK3, HMGB1, HMGB2, HMGCR, HNRNPA1, HNRNPAB, HOPX, HOXA9, HRAS, HS2ST1, HSF1, HSP90AA1, HSP90AB1, HSPA5, HSPB1, HTRA1, IFI16, IFNG, IGFBP3, IGFBP7, IL1R1, IL1RN, IL24, IL6, ILF3, ILK, IMMT, INCENP, ING1, ING2, ING5, INPP4B, IRAK4, IRF1, IRF3, IRF5, IRF7, ITGB3, ITPK1, ITPKB, ITPR1, ITPR2, ITPR3, ITSN2, JAK2, JPT1, JUN, JUNB, KAT5, KCNJ12, KDM1A, KDM2B, KDM4A, KDM4C, KDM5B, KDM6B, KEAP1, KIF11, KL, KLF4, KNDC1, LATS2, LAYN, LBR, LCN2, LGALS3, LIMA1, LIMK1, LIN52, LIN54, LIN9, LMNA, LMNB1, LOX, LOXL2, LPAR1, LPAR3, LRRK2, MAD1L1, MAD2L1, MAF, MAGOHB, MAP2K1, MAP2K2, MAP2K3, MAP3K14, MAP3K5, MAP3K6, MAP3K7, MAP4K1, MAPK1, MAPK14, MAPK9, MAPKAPK5, MARCHF5, MATK, MAVS, MCL1, MCM3AP, MCM7, MCRS1, MDC1, MDH1, MDM2, ME1, ME2, MEF2A, MEN1, MEOX1, METTL14, MIF, MINK1, MITF, MKRN1, MME, MMP9, MOB3A, MORC3, MRTFA, MRTFB, MST1, MTDH, MTHFD2, MTOR, MUC4, MUS81, MVK, MVP, MYBBP1A, MYBL2, MYC, MYD88, MYLK, NACC1, NADK, NAMPT, NBN, NBR1, NCAPG2, NCAPH2, NDRG1, NDST2, NEDD4, NEK1, NEK4, NEK6, NEK9, NF1, NFE2L2, NFKBIA, NINJ1, NIPA2, NLRX1, NOTCH1, NQO1, NR1H2, NRAS, NRF1, NSUN2, NUAK1, NUAK2, NUDT5, OGG1, OPA1, OXTR, P2RY14, P3H1, PAK2, PAK4, PAPSS2, PARK7, PARP1, PATZ1, PAX8, PBRM1, PDCD10, PDCD11, PDCD4, PDGFB, PDZD2, PEA15, PEBP1, PES1, PEX19, PHB2, PHGDH, PIK3C2A, PIK3CA, PIK3R5, PIM1, PIN1, PINK1, PINX1, PLD2, PLK1, PML, PMVK, PNPT1, POU5F1, PPARG, PPARGC1A, PPIB, PPM1B, PPP1R13B, PPP2R1A, PPP2R5A, PRKCD, PRKCH, PRKD1, PRKD2, PRMT6, PRPF19, PSMA2, PSMB1, PSMB5, PTEN, PTGS2, PTK2, PTPN1, PTTG1, PURB, PYGL, RACGAP1, RAD21, RAD23B, RAD51C, RAF1, RAN, RAP1GAP, RARB, RASSF1, RASSF4, RB1, RBBP4, RBL1, RBL2, RBM38, RBM39, RBPJ, RCC1, RECK, RELA, RELB, RNASEH2A, RNASEH2B, RNASEL, RPL11, RPS14, RPS6KB1, RPS9, RPTOR, RRAD, RRAS2, RRM1, RRM2B, RRP8, RTN4, RUNX1, RUVBL2, S100A6, SAMHD1, SAT2, SELENBP1, SELENOH, SENP1, SENP7, SERPINB2, SERPINE1, SETD1A, SFN, SFRP1, SGK1, SIAH1, SIK1, SIN3B, SIRT1, SIRT2, SIRT3, SIRT6, SKP2, SLC16A7, SLC31A2, SLC5A2, SMAD1, SMAD2, SMAD3, SMAD5, SMAD6, SMARCA2, SMARCA4, SMARCB1, SMARCD1, SMC2, SMG1, SMURF2, SOCS1, SOD1, SORBS2, SOX4, SP1, SPAG9, SPARC, SPHK1, SPI1, SPOP, SRC, SREBF1, SRF, SRSF2, SRSF3, STAT1, STAT3, STAT5A, STAT5B, STAT6, STIM1, STK32C, STK4, STK40, STN1, SUMO2, SUMO3, SUPT5H, SUZ12, SYK, SYT1, TACC3, TAGLN, TBK1, TBPL1, TERF2, TFG, TGFB1I1, TGFB2, TGFBI, TGFBR1, TGFBR2, THRB, TIGAR, TIMELESS, TLR10, TLR2, TLR3, TLR4, TMEM9B, TNFSF13, TOM1, TOP3A, TOPBP1, TP53, TP53BP1, TP53BP2, TP53I3, TP53INP1, TP63, TPP1, TPR, TRA2B, TRDMT1, TRIM28, TRPM7, TRRAP, TSC22D1, TTK, TXN, TYK2, TYMS, UBE2C, UBE2I, UBE2N, UBTD1, ULK3, USP1, USP28, UTP6, VCAN, VDR, VEGFA, VENTX, WEE1, WIPI1, WNT16, WRN, WSB1, WWP1, XAF1, XPC, XPO1, YEATS4, YPEL3, YWHAB, YWHAZ, ZDHHC3, ZEB1, ZMAT3, ZMPSTE24, ZMYND11, ZNF148, ZNF217
Column: Table1.xlsx-Table_S2-Tables_S2_Finngen_R10_O15_Preeclampsia_Cohort_eQTLs-GWAS_SMR_Analysis_Results; Table1.xlsx-Table_S2-Unnamed_1

Genes (966): A1BG, A4GALT, ABHD10, ABLIM3, ACAA1, ACADM, ACAP2, ACBD6, ACE, ACOT13, ACOT8, ACP1, ACP3, ACP5, ACP6, ACSF2, ACY1, ACYP2, ADA2, ADAM23, ADAMTS4, ADAMTS5, ADGRE2, ADGRF5, ADH1A, ADH1B, ADH1C, ADH4, ADH5, ADH6, ADH7, ADI1, ADIPOQ, ADM2, AFM, AGER, AGFG1, AGRN, AGT, AHSG, AIF1, AK2, AKR1A1, AKR7A2, AKR7A3, ALCAM, ALPP, AMY1A, AMY1B, AMY1C, AMY2A, AMY2B, ANGPTL1, ANGPTL3, ANGPTL4, ANKRD27, ANTXR2, ANXA4, ANXA5, APCDD1, APCS, APMAP, APOB, APOBEC3G, APOC1, APOE, APOH, APOL1, APOL3, APOM, APP, ARB2A, ARF4, ARFIP1, ARHGAP25, ARHGAP45, ARL4D, ARSA, ARSB, ARSK, ART3, ASIP, ATF6B, ATOX1, ATRN, B3GALT6, B3GNT2, B3GNT8, B4GALT2, B4GALT6, B4GALT7, BCAM, BCAN, BCAT2, BCHE, BCL10, BDH2, BID, BIN1, BOC, BOLA1, BOLA3, BPHL, BPI, BPIFA2, BPIFB1, BPNT1, BST1, BTC, BTD, BTN3A3, BTNL8, BTNL9, C1QC, C1QL1, C1QTNF3, C1orf198, C1orf56, C2, C3, C4BPA, C6, C7, C8A, C8B, C9, CA10, CA11, CA6, CABLES2, CACNA2D3, CACYBP, CALCOCO2, CAMK2D, CAMP, CAPG, CASP3, CASS4, CBLN4, CBR1, CBR3, CCDC134, CCDC80, CCL25, CCN5, CCNH, CD109, CD14, CD177, CD200, CD200R1, CD209, CD244, CD300A, CD300C, CD33, CD46, CD48, CD55, CD58, CD5L, CD7, CD8A, CDCP1, CELA2A, CERT1, CETN3, CFB, CFD, CFH, CFHR1, CFHR2, CFHR4, CFHR5, CFI, CGB5, CGB7, CGB8, CHAD, CHCHD10, CHGB, CHI3L1, CHIT1, CHKB, CHL1, CHMP2B, CHMP3, CHRD, CHST9, CKM, CKMT2, CLEC11A, CLEC3B, CLEC4G, CLIC1, CLIC5, CLPS, CLSTN1, CLSTN2, CMBL, CNDP1, CNN1, CNP, CNPY3, CNRIP1, CNTN2, CNTN4, COL11A2, COL18A1, COL1A1, COL6A1, COL6A2, COL6A3, COL9A1, COLEC11, COLEC12, COLGALT1, COMP, COMT, CPB1, CPN2, CPNE1, CPOX, CPXM1, CPZ, CR1, CR2, CRABP2, CREB3L4, CREG1, CRELD1, CRHBP, CRIPTO, CRISP2, CRLF1, CRNN, CRP, CRYBB1, CRYGD, CRYZ, CSF1R, CSF2RB, CSRP1, CST1, CST2, CST3, CST4, CST5, CST7, CTSO, CTSS, CTSZ, CXCL1, CXCL10, CXCL11, CXCL2, CXCL3, CXCL5, CXCL6, CYB5A, CYTL1, DAPP1, DARS1, DARS2, DBI, DCTD, DCXR, DDT, DEF6, DHX58, DKKL1, DLK2, DMKN, DNAJB1, DNAJB11, DNAJB14, DNAJB4, DNAJC10, DNAJC27, DNPH1, DPT, DPY30, DSC2, DSC3, DSCAM, DSG2, DTD1, DTYMK, DUSP28, EBI3, ECH1, ECI2, ECM1, EDAR, EFEMP1, EFNA5, EGF, EGFLAM, EGLN1, EHBP1, EIF4E2, ELANE, EMILIN3, ENGASE, ENPEP, ENPP5, ENPP6, ENPP7, ENSA, ENTPD6, EPB41, EPHA10, EPHA2, EPHA4, EPHA5, EPHB1, EPHB2, ERAP1, ERAP2, ERLEC1, ERN1, ERO1B, ESM1, ESS2, EVA1C, F11, F13B, F5, FABP1, FABP2, FAIM, FAM151A, FAM162A, FAM20A, FAM20B, FAM3B, FAM3D, FAP, FASN, FBLN1, FCER2, FCGR2A, FCGR2B, FCGR3A, FCGR3B, FCMR, FCN3, FCRL1, FCRL3, FCRL4, FCRL6, FCRLB, FER, FETUB, FGA, FGF2, FGFBP1, FGFR3, FGFRL1, FGG, FGR, FH, FHIT, FKBP1B, FKBP7, FLRT3, FLT4, FMOD, FN1, FRZB, FSTL1, FSTL3, FSTL4, FTCD, FUT3, FUT5, GAA, GALNT10, GALNT3, GALP, GBP1, GBP2, GC, GCA, GCDH, GCKR, GCLM, GDF15, GDF7, GFRAL, GGPS1, GHR, GKN2, GLO1, GLRX, GLRX2, GLUL, GM2A, GMDS, GMFG, GMPR, GNLY, GNMT, GNPDA1, GNRH2, GORAB, GP5, GP6, GPC1, GPCPD1, GPN1, GPX7, GRAMD1C, GRAP2, GRN, GRPEL1, GSS, GSTA1, GSTM1, GSTM3, GSTM4, GSTT1, GSTT2B, GUCA2B, GUK1, GZMK, GZMM, H6PD, HADH, HAPLN1, HAPLN4, HAVCR1, HDGF, HDHD2, HEXB, HEXIM1, HEXIM2, HGD, HGFAC, HHIP, HIBCH, HINT1, HK2, HLA-DQA2, HMG20B, HMOX1, HNRNPAB, HPCAL1, HPGDS, HPSE, HRG, HS6ST1, HSD17B14, HSD17B7, HSPA13, HSPA1A, HSPA1L, HSPG2, HTN3, HYAL1, IBSP, ICAM1, ICAM4, ICAM5, IDH1, IDUA, IER3, IFNAR1, IFNLR1, IGFBP7, IGFLR1, IGLL1, IGLON5, IGSF3, IGSF8, IHH, IL10RB, IL12B, IL12RB1, IL17B, IL17RA, IL17RD, IL18R1, IL18RAP, IL1R1, IL1R2, IL1RAP, IL1RN, IL27RA, IL2RB, IL33R, IL36R, IL5RA, IL6R, IL6ST, IL7R, IL9, INHBB, INPP5B, INSL5, IRF3, ISG15, ISOC1, ITGA2, ITIH1, ITIH3, ITIH4, ITLN1, ITPA, KCNAB2, KDR, KIAA2013, KIR2DL3, KIR2DL4, KIRREL2, KLB, KLK10, KLK11, KLK12, KLK13, KLK14, KLK3, KLK7, KLK8, KLKB1, KNG1, KPNA6, KREMEN1, KYAT3, KYNU, LAMC1, LAMC2, LANCL1, LAP3, LARGE1, LBP, LCT, LDLRAP1, LEAP2, LECT2, LEFTY2, LEPR, LGALS2, LGALS3BP, LGALS4, LGALS8, LGALSL, LHB, LIFR, LILRA2, LILRA3, LILRA4, LILRA5, LILRA6, LILRB1, LILRB2, LILRB5, LMAN2L, LOXL3, LPO, LRIG1, LRP8, LRPAP1, LRRC15, LRRTM1, LRRTM4, LSAMP, LTB, LTF, LY75, LY9, LYPD3, LYPLAL1, LZIC, MAN1A2, MAN1C1, MAN2B2, MANBA, MANF, MAP1LC3A, MAP3K3, MAPK12, MAPK13, MAPK9, MAPKAPK2, MAPRE1, MAPRE2, MASP1, MATN3, MATN4, MCCD1, MCEE, MCL1, MDGA1, MDH1, MFAP2, MFNG, MGAT4B, MIA, MICA, MICB, MIF, MLN, MMP9, MOB1A, MPL, MPO, MPST, MRC2, MST1, MTHFD2, MUC16, MX1, MXRA7, MXRA8, MYDGF, MYO6, MYOC, MZB1, NAAA, NADK, NAGK, NAGLU, NAPG, NAXE, NBL1, NCAM2, NCAN, NCR1, NCR3, NDRG3, NDST1, NEGR1, NEK7, NETO1, NFASC, NFKB1, NFU1, NHEJ1, NID1, NISCH, NIT2, NLGN1, NME1-NME2, NME2, NMT1, NOG, NOTUM, NPL, NPNT, NPPA, NPPB, NPTX1, NPTXR, NQO2, NRP2, NSF, NSFL1C, NT5C, NTNG1, NUCB1, NUDT12, NUDT9, OLA1, OLFM2, OLFML3, OSMR, OXSM, OXT, P4HB, PAICS, PAK4, PALM, PAM, PARK7, PBRM1, PCBD2, PCNP, PCOLCE2, PCSK1, PCSK2, PCSK9, PCYOX1, PDCD5, PDCD6, PDCD6IP, PDE4A, PDE5A, PDGFC, PDGFRA, PDGFRB, PDIA5, PDK1, PDK2, PDLIM4, PDXK, PEAR1, PECR, PELO, PF4, PF4V1, PGLS, PGLYRP1, PGLYRP2, PGLYRP3, PGM1, PGM2, PI3, PIGR, PIK3CA, PKDCC, PKLR, PLA2G2A, PLA2G7, PLA2R1, PLAUR, PLCG1, PLD3, PLEK, PLOD2, PLTP, PLXNA1, PLXNB2, PLXND1, PMM1, PMVK, PNKP, POFUT1, POGLUT1, POLI, POMGNT2, PPA2, PPCS, PPIC, PPID, PPIE, PPIH, PPIL1, PPP1R14A, PPP3CA, PPT1, PRDX1, PRKCA, PRKCSH, PROC, PROK2, PROS1, PRPSAP1, PRSS57, PRTN3, PSAPL1, PSG3, PSG4, PSG5, PSG6, PSG7, PSG9, PSMB4, PTGFRN, PTGR3, PTK7, PTPN7, PTPRS, PTPRU, PXDN, PXYLP1, QDPR, QPCT, QPCTL, RAB1A, RAB22A, RAB31, RAB6B, RALB, RAP1GDS1, RARRES1, RBP1, RBP7, REG1A, REG1B, REG3A, REG3G, REG4, REN, RETN, RGMB, RGS18, RHOC, RNPEP, ROBO1, ROBO2, ROR1, RPE, RPIA, RPN1, RPS10, RPS6KA1, RRBP1, RSPO1, RSPO4, RTN4R, RTP4, S100A11, S100A12, S100A14, S100A16, S100A2, S100A6, S100A7, SARS2, SCARF2, SCGB3A1, SCO2, SCUBE1, SCUBE3, SDCBP2, SDF2L1, SEC22A, SECTM1, SELE, SELENOW, SELL, SELP, SEMA3G, SEMA4A, SEMA5A, SEMA6A, SEMA6B, SEPSECS, SEPTIN11, SERPINB1, SERPINB13, SERPINB5, SERPINB8, SERPINE2, SEZ6L, SF3B4, SFTPB, SH3BGRL2, SH3BGRL3, SH3BP2, SHANK3, SHC1, SIGLEC1, SIGLEC12, SIGLEC14, SIGLEC15, SIGLEC5, SIGLEC6, SIGLEC7, SIGLEC9, SIRPA, SIRPB1, SIRPG, SLAMF6, SLAMF7, SLIT2, SLITRK3, SLPI, SMAD1, SMAP1, SNAP29, SNCA, SNPH, SOD3, SOST, SPARC, SPARCL1, SPATA20, SPDEF, SPHK1, SPHK2, SPINK1, SPINK2, SPINK5, SPINK6, SPINK7, SPINT2, SPINT3, SPOCK3, SPON2, SPP1, SRA1, SST, ST13, ST3GAL6, STAMBP, STAT3, SULT1C2, SULT2A1, SUMO3, SV2A, SYT11, TAGLN2, TAPBP, TARS1, TBCB, TBCE, TCEA2, TCN2, TEC, TEPSIN, TF, TFF1, TFF2, TFF3, TFPI, TGFBI, TGFBR3, TGM2, TGM3, THBS3, THBS4, THG1L, TIE1, TIMD4, TIMP2, TIMP3, TIMP4, TLE5, TLR3, TMEM106A, TMEM190, TNFAIP6, TNFAIP8, TNFRSF1B, TNFRSF21, TNFRSF6B, TNFSF14, TNR, TNXB, TP53I3, TPST2, TREM1, TREM2, TREML2, TSTD1, TTL, TWSG1, TXNDC12, TXNDC15, TXNDC5, UBD, UBE2C, UBE2F, UBLCP1, UGDH, UGP2, UGT1A1, UGT1A6, UNC5C, UROD, UXS1, VARS1, VAT1, VAV1, VEGFA, VEGFC, VIT, VPS4B, VWA1, WFIKKN2, XCL2, XRCC4, XXYLT1, YWHAB
Column: Table1.xlsx-Table_S4-Tables_S4_Finngen_R10_O15_Preeclampsia_Cohort_pQTLs-GWAS_SMR_Analysis_Results

Genes (8): ATG16L1, CARM1, ERBB2, GGCT, MAP3K14, PMVK, SMAD3, SRF
Column: Table1.xlsx-Table_S5-Tables_S5_mQTLs-_eQTLs_SMR_Analysis_Results; Table1.xlsx-Table_S5-Unnamed_2; Table1.xlsx-Table_S5-Unnamed_7

Genes (5): ATG16L1, MAP3K14, PMVK, TRPM8, TYK2
Column: Table1.xlsx-Table_S6-Unnamed_17

Genes (15): ATG10, CBS, CDC25A, CHAF1B, FIS1, GRK4, HAUS4, MAPK12, MIF, NSUN2, RBL2, RRM1, TRDMT1, YEATS4, YPEL3
Column: Table1.xlsx-Table_S7-Tables_S7_SMR_Analysis_of_eQTLs_in_GTEx_Uterus_Data_with_Finngen_R10_O15_Preeclampsia_Cohort; Table1.xlsx-Table_S7-Unnamed_9

Genes (593): ABCB1, ABCC6, ABI3, ACER2, ACKR1, ACLY, ADCK5, AGO2, AHR, AKR1B1, AKT1, AKT3, AKTIP, ALDH2, ALKBH3, ALOX15B, ANAPC1, ANXA5, APEX1, ARF1, ARID1A, ARID3A, ARID4B, ARPC1B, ARRB1, ASAH1, ASF1A, ASPH, ASXL2, ATF3, ATF6, ATF7IP, ATG10, ATG12, ATG16L1, ATG4D, ATG5, ATG7, ATM, ATP6V0A2, ATRAID, ATXN10, AURKA, AURKB, AXL, BAG3, BAZ1A, BCL2, BCL2L1, BCL2L2, BCL3, BECN1, BHLHE40, BIN1, BIRC5, BLK, BLVRA, BMP4, BMPR2, BMS1, BNIP3L, BRAF, BRCA1, BRD7, BRIP1, BTG1, BTG2, BTG3, CAPNS1, CARF, CARM1, CASP2, CAV1, CAVIN1, CBS, CBX5, CBX7, CBX8, CCL2, CCN2, CCNA2, CCNB1, CCND1, CCND3, CD28, CD34, CD82, CDC45, CDC7, CDCA2, CDCA4, CDH1, CDK18, CDK2, CDK2AP1, CDK4, CDK5R1, CDK6, CDKN1A, CDKN1B, CDKN1C, CDKN2A, CDKN2AIP, CDKN2B, CEBPB, CEBPG, CHAF1B, CHD5, CHEK1, CHEK2, CHUK, CKAP2, CKB, CLPP, CLU, CNOT6, CNOT6L, CPT1C, CREG1, CRISPLD2, CSNK1A1, CSNK2A1, CTH, CTNNAL1, CTSB, CTSD, CUX1, CXCL1, CXCR2, CYB5R3, DDAH2, DDB2, DDIT4, DEK, DEPTOR, DGCR8, DHCR24, DICER1, DIDO1, DMTF1, DNMT1, DNMT3A, DNMT3B, DOT1L, DPP4, DPY30, DTL, DUSP1, DUSP16, DUSP3, DUSP6, DYRK1A, E2F3, EEF1E1, EGLN1, EGR2, EHMT2, EID3, EIF2AK2, EIF2AK3, EIF4E, EIF4G2, ELOA, ENDOG, ENG, ENO1, ENTPD7, EP300, EPAS1, EPOR, ERBB2, ERCC1, ERRFI1, ESR1, ETS1, ETS2, ETV6, EZH2, FANCD2, FASN, FASTK, FBXO22, FBXO31, FBXO4, FBXO5, FDPS, FGFR1, FGFR2, FIS1, FLT1, FNTB, FOS, FOXO1, FOXQ1, FSCN1, FXN, GADD45G, GAPDH, GDF15, GEMIN2, GGCT, GLI1, GMNN, GNG11, GNMT, GRK4, GRK6, GRN, GRSF1, HAS1, HAUS4, HBP1, HDAC1, HDAC3, HDAC4, HDAC7, HELLS, HIF1A, HIPK2, HIVEP1, HJURP, HK3, HMGB1, HMGB2, HMGCR, HNRNPA1, HNRNPAB, HOPX, HOXA9, HRAS, HS2ST1, HSF1, HSP90AA1, HSP90AB1, HSPA5, HSPB1, HTRA1, IFI16, IFNG, IGFBP3, IGFBP7, IL1R1, IL1RN, IL24, IL6, ILF3, ILK, IMMT, INCENP, ING1, ING2, ING5, INPP4B, IRAK4, IRF1, IRF3, IRF5, IRF7, ITGB3, ITPK1, ITPKB, ITPR1, ITPR2, ITPR3, ITSN2, JAK2, JPT1, JUN, JUNB, KAT5, KCNJ12, KDM1A, KDM2B, KDM4A, KDM4C, KDM5B, KDM6B, KEAP1, KIF11, KL, KLF4, KNDC1, LATS2, LAYN, LBR, LCN2, LGALS3, LIMA1, LIMK1, LIN52, LIN54, LIN9, LMNA, LMNB1, LOX, LOXL2, LPAR1, LPAR3, LRRK2, MAD1L1, MAD2L1, MAF, MAGOHB, MAP2K1, MAP2K2, MAP2K3, MAP3K14, MAP3K5, MAP3K6, MAP3K7, MAP4K1, MAPK1, MAPK14, MAPK9, MAPKAPK5, MARCHF5, MATK, MAVS, MCL1, MCM3AP, MCM7, MCRS1, MDC1, MDH1, MDM2, ME1, ME2, MEF2A, MEN1, MEOX1, METTL14, MIF, MINK1, MKRN1, MMP9, MOB3A, MORC3, MRTFA, MRTFB, MTDH, MTHFD2, MTOR, MUS81, MVK, MVP, MYBBP1A, MYBL2, MYC, NACC1, NADK, NAMPT, NBN, NBR1, NCAPG2, NCAPH2, NDRG1, NDST2, NEDD4, NEK1, NEK6, NEK9, NF1, NFE2L2, NFKBIA, NINJ1, NIPA2, NLRX1, NOTCH1, NQO1, NR1H2, NRAS, NRF1, NSUN2, NUAK1, NUAK2, NUDT5, OGG1, OXTR, P3H1, PAK4, PAPSS2, PARK7, PARP1, PATZ1, PAX8, PDCD11, PDCD4, PDGFB, PDZD2, PEA15, PEBP1, PES1, PEX19, PHB2, PHGDH, PIK3C2A, PIK3R5, PIM1, PIN1, PINK1, PINX1, PLD2, PLK1, PML, PMVK, PNPT1, POU5F1, PPARG, PPARGC1A, PPIB, PPM1B, PPP1R13B, PPP2R1A, PPP2R5A, PRKCH, PRKD1, PRKD2, PRMT6, PRPF19, PSMA2, PSMB1, PSMB5, PTEN, PTGS2, PTK2, PTPN1, PTTG1, PURB, PYGL, RACGAP1, RAD21, RAD23B, RAD51C, RAF1, RAN, RAP1GAP, RASSF4, RB1, RBBP4, RBL1, RBL2, RBM38, RBM39, RBPJ, RCC1, RECK, RELA, RELB, RNASEH2A, RNASEH2B, RNASEL, RPL11, RPS14, RPS6KB1, RPS9, RPTOR, RRAS2, RRM1, RRM2B, RRP8, RTN4, RUNX1, RUVBL2, S100A6, SAMHD1, SAT2, SELENBP1, SELENOH, SENP1, SERPINB2, SERPINE1, SETD1A, SFN, SFRP1, SGK1, SIAH1, SIK1, SIN3B, SIRT1, SIRT2, SIRT3, SIRT6, SKP2, SLC16A7, SLC31A2, SLC5A2, SMAD1, SMAD2, SMAD3, SMAD5, SMAD6, SMARCA2, SMARCA4, SMARCB1, SMARCD1, SMC2, SMG1, SMURF2, SOCS1, SOD1, SORBS2, SOX4, SP1, SPAG9, SPARC, SPHK1, SPI1, SPOP, SRC, SREBF1, SRF, SRSF2, SRSF3, STAT1, STAT3, STAT5A, STAT5B, STAT6, STIM1, STK32C, STK4, STK40, STN1, SUMO2, SUMO3, SUPT5H, SUZ12, SYK, SYT1, TACC3, TAGLN, TBK1, TBPL1, TERF2, TGFB1I1, TGFB2, TGFBI, TGFBR1, TIGAR, TIMELESS, TLR10, TLR2, TLR3, TLR4, TMEM9B, TNFSF13, TOM1, TOP3A, TP53, TP53BP1, TP53BP2, TP53I3, TP53INP1, TPP1, TPR, TRDMT1, TRIM28, TRPM7, TRRAP, TSC22D1, TTK, TXN, TYK2, TYMS, UBE2C, UBE2I, UBE2N, UBTD1, ULK3, USP1, USP28, UTP6, VCAN, VDR, VEGFA, VENTX, WEE1, WIPI1, WNT16, WRN, WSB1, WWP1, XAF1, XPC, XPO1, YEATS4, YPEL3, YWHAB, YWHAZ, ZEB1, ZMPSTE24, ZMYND11, ZNF217
Column: Table1.xlsx-Table_S9-Tables_S9_eQTLs-GWAS_Validation_Results_eQTLs_SMR_Analysis_by_GCST90301704_Cohort; Table1.xlsx-Table_S9-Unnamed_1

Genes (883): A1BG, A4GALT, ABLIM3, ACADM, ACBD6, ACE, ACOT13, ACOT8, ACP1, ACP5, ACP6, ACSF2, ACYP2, ADA2, ADAM23, ADAMTS4, ADAMTS5, ADGRE2, ADGRF5, ADH1A, ADH1B, ADH1C, ADH4, ADH5, ADH6, ADH7, ADI1, ADM2, AFM, AGER, AGFG1, AGRN, AGT, AIF1, AK2, AKR1A1, AKR7A2, AKR7A3, ALPP, AMY1A, AMY1B, AMY1C, AMY2A, AMY2B, ANGPTL1, ANGPTL3, ANGPTL4, ANKRD27, ANTXR2, ANXA4, ANXA5, APCDD1, APCS, APMAP, APOB, APOBEC3G, APOC1, APOE, APOH, APOL1, APOL3, APOM, APP, ARB2A, ARFIP1, ARHGAP25, ARHGAP45, ARL4D, ARSA, ARSB, ARSK, ART3, ASIP, ATF6B, ATOX1, ATRN, B3GALT6, B3GNT2, B3GNT8, B4GALT2, B4GALT6, B4GALT7, BCAM, BCAN, BCAT2, BCL10, BDH2, BID, BIN1, BOLA1, BOLA3, BPHL, BPI, BPIFA2, BPIFB1, BPNT1, BST1, BTC, BTD, BTN3A3, BTNL8, BTNL9, C1QC, C1QL1, C1QTNF3, C1orf198, C1orf56, C2, C3, C4BPA, C6, C7, C8A, C8B, C9, CA10, CA11, CA6, CABLES2, CACYBP, CALCOCO2, CAMK2D, CAPG, CASP3, CASS4, CBLN4, CBR1, CBR3, CCDC134, CCL25, CCN5, CCNH, CD109, CD14, CD177, CD209, CD244, CD300A, CD300C, CD33, CD46, CD48, CD55, CD58, CD5L, CD7, CD8A, CDSN, CELA2A, CERT1, CETN3, CFB, CFD, CFH, CFHR1, CFHR2, CFHR4, CFHR5, CFI, CGB5, CGB7, CGB8, CHCHD10, CHGB, CHI3L1, CHIT1, CHKB, CHL1, CHMP3, CHST9, CKM, CKMT2, CLEC11A, CLEC4G, CLIC1, CLIC5, CLPS, CLSTN1, CMBL, CNDP1, CNN1, CNP, CNPY3, CNRIP1, CNTN2, CNTN4, COL11A2, COL18A1, COL1A1, COL6A1, COL6A2, COL6A3, COL9A1, COLEC11, COLEC12, COLGALT1, COMP, COMT, CPNE1, CPXM1, CPZ, CR1, CR2, CRABP2, CREB3L4, CREG1, CRELD1, CRHBP, CRISP2, CRLF1, CRNN, CRP, CRYBB1, CRYGD, CRYZ, CSF1R, CSF2RB, CSRP1, CST1, CST2, CST3, CST4, CST5, CST7, CTSE, CTSO, CTSS, CTSZ, CXCL1, CXCL11, CXCL2, CXCL3, CXCL5, CXCL6, CYB5A, CYTL1, DAPP1, DARS1, DARS2, DBI, DCTD, DCXR, DDT, DEF6, DHX58, DKKL1, DLK2, DMKN, DNAJB1, DNAJB14, DNAJB4, DNAJC10, DNAJC27, DNPH1, DPT, DPY30, DSC2, DSC3, DSCAM, DSG2, DTD1, DTYMK, DUSP28, EBI3, ECH1, ECI2, ECM1, EDAR, EFEMP1, EFNA5, EGF, EGFLAM, EGLN1, EHBP1, EIF4E2, ELANE, EMILIN3, ENGASE, ENPEP, ENPP5, ENPP6, ENPP7, ENSA, ENTPD6, EPB41, EPHA10, EPHA2, EPHA4, EPHA5, EPHB2, ERAP1, ERAP2, ERLEC1, ERN1, ERO1B, ESM1, ESS2, EVA1C, F11, F13B, F5, FABP1, FABP2, FAM151A, FAM20A, FAM20B, FAM3B, FAP, FASN, FBLN1, FCER2, FCGR2A, FCGR2B, FCGR3A, FCGR3B, FCMR, FCN3, FCRL1, FCRL3, FCRL4, FCRL6, FCRLB, FER, FGA, FGF2, FGFBP1, FGFR3, FGFRL1, FGG, FGR, FH, FKBP1B, FKBP7, FLRT3, FLT4, FMOD, FN1, FRZB, FSTL3, FSTL4, FTCD, FUT3, FUT5, GAA, GALNT10, GALNT3, GALP, GBP1, GBP2, GC, GCA, GCDH, GCKR, GCLM, GDF15, GDF7, GFRAL, GGPS1, GHR, GKN2, GLO1, GLRX, GLRX2, GLUL, GM2A, GMDS, GMFG, GMPR, GNLY, GNMT, GNPDA1, GNRH2, GORAB, GP6, GPC1, GPCPD1, GPN1, GPX7, GRAP2, GRN, GRPEL1, GSS, GSTA1, GSTM1, GSTM3, GSTM4, GSTT1, GSTT2B, GUCA2B, GUK1, GZMK, GZMM, H6PD, HADH, HAPLN1, HAPLN4, HAVCR1, HDGF, HDHD2, HEXB, HEXIM1, HEXIM2, HGFAC, HHIP, HIBCH, HINT1, HK2, HLA-DQA2, HMG20B, HMOX1, HNRNPAB, HPCAL1, HPGDS, HPSE, HS6ST1, HSD17B14, HSD17B7, HSPA13, HSPA1A, HSPA1L, HSPG2, HTN3, IBSP, ICAM1, ICAM4, ICAM5, ICOSLG, IDH1, IDUA, IER3, IFNAR1, IFNLR1, IGFBP7, IGFLR1, IGLL1, IGLON5, IGSF3, IGSF8, IHH, IL10RB, IL12B, IL12RB1, IL17B, IL17RA, IL18R1, IL18RAP, IL1R1, IL1R2, IL1RN, IL27RA, IL2RB, IL33R, IL36R, IL5RA, IL6R, IL6ST, IL7R, IL9, INHBB, INPP5B, INSL5, IRF3, ISG15, ISOC1, ITGA2, ITLN1, ITPA, KCNAB2, KDR, KIAA2013, KIR2DL3, KIR2DL4, KIRREL2, KLB, KLK10, KLK11, KLK12, KLK13, KLK14, KLK3, KLK7, KLK8, KLKB1, KPNA6, KREMEN1, KYAT3, KYNU, LAMC1, LAMC2, LANCL1, LAP3, LARGE1, LBP, LCT, LDLRAP1, LEAP2, LECT2, LEFTY2, LEPR, LGALS2, LGALS3BP, LGALS4, LGALS8, LGALSL, LHB, LIFR, LILRA2, LILRA3, LILRA4, LILRA5, LILRA6, LILRB1, LILRB2, LILRB5, LMAN2L, LOXL3, LPO, LRP8, LRPAP1, LRRTM1, LRRTM4, LTB, LY75, LY9, LYPD3, LYPLAL1, LZIC, MAN1A2, MAN1C1, MAN2B2, MANBA, MAP1LC3A, MAP3K3, MAPK12, MAPK13, MAPK9, MAPKAPK2, MAPRE1, MAPRE2, MATN3, MATN4, MCCD1, MCEE, MCL1, MDGA1, MDH1, MFAP2, MFNG, MGAT4B, MIA, MICA, MICB, MIF, MLN, MMP9, MOB1A, MPL, MPO, MPST, MRC2, MTHFD2, MUC16, MX1, MXRA7, MXRA8, MYDGF, MYO6, MYOC, MZB1, NAAA, NADK, NAGK, NAGLU, NAPG, NAXE, NBL1, NCAM2, NCAN, NCR1, NCR3, NDRG3, NDST1, NEGR1, NEK7, NETO1, NFASC, NFKB1, NFU1, NHEJ1, NID1, NME1-NME2, NME2, NMT1, NOG, NOTUM, NPL, NPNT, NPPA, NPPB, NPTX1, NPTXR, NQO2, NRP2, NSF, NSFL1C, NT5C, NTNG1, NUCB1, NUDT12, NUDT9, OLA1, OLFM2, OLFML3, OSMR, OXT, P4HB, PAICS, PAK4, PAM, PARK7, PCBD2, PCSK1, PCSK2, PCSK9, PCYOX1, PDCD5, PDCD6, PDE4A, PDE5A, PDGFC, PDGFRA, PDGFRB, PDK1, PDK2, PDLIM4, PDXK, PEAR1, PECR, PELO, PF4, PF4V1, PGLS, PGLYRP1, PGLYRP2, PGLYRP3, PGM1, PGM2, PI3, PIGR, PKDCC, PKLR, PLA2G2A, PLA2G7, PLA2R1, PLAUR, PLCG1, PLD3, PLEK, PLTP, PLXNB2, PMM1, PMVK, PNKP, POFUT1, POLI, PPA2, PPCS, PPIC, PPID, PPIE, PPIH, PPIL1, PPP1R14A, PPP3CA, PPT1, PRDX1, PRKCA, PRKCSH, PROC, PRPSAP1, PRSS57, PRTN3, PSAPL1, PSG3, PSG4, PSG5, PSG6, PSG7, PSG9, PSMB4, PTGFRN, PTGR3, PTK7, PTPN7, PTPRS, PTPRU, PXDN, QDPR, QPCT, QPCTL, RAB1A, RAB22A, RAB31, RALB, RAP1GDS1, RBP7, REG1A, REG1B, REG3A, REG3G, REG4, REN, RETN, RGMB, RGS18, RHOC, RNPEP, ROR1, RPE, RPIA, RPS10, RPS6KA1, RRBP1, RSPO1, RSPO4, RTN4R, S100A11, S100A12, S100A14, S100A16, S100A2, S100A6, S100A7, SARS2, SCARF2, SCGB3A1, SCO2, SCUBE1, SCUBE3, SDCBP2, SDF2L1, SECTM1, SELE, SELENOW, SELL, SELP, SEMA4A, SEMA5A, SEMA6A, SEMA6B, SEPSECS, SEPTIN11, SERPINB1, SERPINB13, SERPINB5, SERPINB8, SERPINE2, SEZ6L, SF3B4, SFTPB, SH3BGRL2, SH3BGRL3, SH3BP2, SHANK3, SHC1, SIGLEC1, SIGLEC12, SIGLEC14, SIGLEC15, SIGLEC5, SIGLEC6, SIGLEC7, SIGLEC9, SIRPA, SIRPB1, SIRPG, SLAMF6, SLAMF7, SLIT2, SLPI, SMAD1, SMAP1, SNAP29, SNCA, SNPH, SOD3, SOST, SPARC, SPARCL1, SPATA20, SPDEF, SPHK1, SPHK2, SPINK1, SPINK2, SPINK5, SPINK6, SPINK7, SPINT2, SPINT3, SPOCK3, SPON2, SPP1, SRA1, ST13, STAMBP, STAT3, SULT1C2, SULT2A1, SUMO3, SV2A, SYT11, TAGLN2, TAPBP, TARS1, TBCB, TBCE, TCEA2, TCN2, TEC, TEPSIN, TFF1, TFF2, TFF3, TFPI, TGFBI, TGFBR3, TGM2, TGM3, THBS3, THBS4, THG1L, TIE1, TIMD4, TIMP2, TIMP3, TIMP4, TLE5, TLR3, TMEM106A, TMEM190, TNFAIP6, TNFAIP8, TNFRSF1B, TNFRSF21, TNFRSF6B, TNFSF14, TNR, TNXB, TP53I3, TPST2, TREM1, TREM2, TREML2, TSTD1, TTL, TWSG1, TXNDC12, TXNDC15, TXNDC5, UBD, UBE2C, UBE2F, UBLCP1, UGDH, UGP2, UGT1A1, UGT1A6, UNC5C, UROD, UXS1, VARS1, VAT1, VAV1, VEGFA, VEGFC, VIT, VPS4B, VWA1, WFIKKN2, XCL2, XRCC4, YWHAB
Column: Table1.xlsx-Table_S11-Tables_S11_pQTLs-GWAS_Validation_Results_pQTLs_SMR_Analysis_by_GCST90301704_Cohort

Genes (5): ATG16L1, CDC25A, MAP3K14, NSUN2, PMVK
Column: Table1.xlsx-Table_S12-Tables_S12_Causal_associations_between_key_candidate_e_pQTLs_and_preeclampsia_risk; Table1.xlsx-Table_S13-Tables_S13_Information_for_all_the_SNPs_associated_with_candidate_signals_used_in_this_tudy

Paper: PMC12597756
